Paper: PMC11840146
Source: Rummagene, which extracts columns of genes from supplementary tables. Genes are given as human symbols even where the study used another organism, and not in the table's order.

Column: 41598_2025_90498_MOESM7_ESM.docx-0-Supplementary_table_1_The_gene_list_of_PRGs
Genes (14): CASP1 CASP6 CASP8 FADD MAP3K7 NLRP3 PSTPIP2 PYCARD RBCK1 RIPK1 RIPK3 RNF31 TNFAIP3 ZBP1
